Paper: PMC9388540
Source: Rummagene, which extracts columns of genes from supplementary tables. Genes are given as human symbols even where the study used another organism, and not in the table's order.

Column: 41419_2022_5019_MOESM6_ESM.xlsx-LFC-Supplementary_Table_4_Common_dysregulated_genes_upon_downregulation_of_FMR1_mRNA_in_at_least_two_of_the_three_GSCs; 41419_2022_5019_MOESM6_ESM.xlsx-LFC-Unnamed_1
Caption: most significantly enriched in the overlap between the FMRP target genes identified by CLIP-seq ([**4**)  Supplementary Table 4
Genes (88): WNT5B, DAB2IP, FBXW4, TCF7L2, UBAC2, FZD1, CTNND2, DVL3, SPIN1, PRDM15, PYGO2, PPP2R1A, PBXIP1, BTRC, KLF15, APC2, MDFIC, LYPD6, CCAR2, PLEKHA4, TMEM198, TNKS2, PLCG2, CELSR2, CUL3, WNK1, CTNNB1, PTEN, PRICKLE1, NOTCH1, LMBR1L, FZD5, UBR5, CAV1, SRC, TLE4, LIMD1, TERT, LRRFIP2, LZTS2, CDK14, TSKU, LATS1, DRAXIN, AXIN2, FGFR2, KLF4, WNK2, AXIN1, CSNK1D, PFDN5, BMP2, TGFB1I1, CBY1, RARG, BCL9, CPE, NKX2-5, SCYL2, HECW1, VAX2, FRZB, ZNRF3, NXN, CSNK1G3, WNT11, LRRK2, DCDC2, RNF138, JRK, MAD2L2, ZNF703, SKI, NFKB1, NPHP4, GNAQ, GID8, DKK1, GRK5, NRARP, VGLL4, LGR5, NKD2, CTNNBIP1, SMAD3, CCNYL1, NKD1, SENP2

Column: 41419_2022_5019_MOESM5_ESM.xlsx-LFC-Unnamed_1
Caption: The analysis of the overlap between the genes associated with autism (102**3**)  Supplementary Table 3
Genes (135): RBM47, PPFIBP2, PNMA8B, ZMAT4, SLC1A1, MMRN1, CPS1, CDO1, UACA, ENPP3, KIF17, BRINP1, PI15, VILL, CDC42EP3, CYRIA, PCDHGB7, INKA2, FAM43B, EGFLAM, DAPK1, TMEM229B, FABP6, EPHA6, DTX1, SEMA6D, ZIC4, PDE4A, NRXN2, GMPR, BSN, LCP1, HEY2, COL4A6, ARNT2, MAP6, OLFML2B, GPRC5A, PGAM2, GAB3, WHRN, DSEL, MAP10, TRPM8, MYCN, HMGA2, PRDM1, NRN1, MMP16, CACNG7, OSBPL5, WNT5B, CHRM1, SLC6A12, TRIM36, DUSP4, SHROOM4, COL18A1, CAV1, ITPRIPL1, ELAVL3, CRYBG1, FAM181B, RASGRF2, KCNN3, CRB2, NEGR1, ALPK2, ELAVL2, STARD8, EYA4, TOX3, TGFBI, SULT1A1, TMEM154, CHST6, UNC80, ETNK2, PRR5, TMEM171, HPSE, TSPAN13, CA14, TENM4, WIPF3, MAMLD1, H2AJ, GABRE, BEGAIN, OCIAD2, NIPAL3, ARHGEF16, DHRS3, CXCL14, CHRNB2, CARD9, COL7A1, SYT16, TRABD2A, CADM2, ADAMTS15, DENND6B, RANBP3L, TBX2, COL4A3, BEST3, IGSF9B, FIBIN, CACNG8, SHF, VXN, ETS1, PHF21B, COL3A1, RADIL, ADGRV1, PPEF1, UNC5D, KANK4, NIPAL4, STX1B, CDKN2B, KCNN4, PLK2, NPR3, NOS2, TAMALIN, COL19A1, CLDN1, RAB3B, THSD7A, LHX2, NPR1, KCND3, GRM8

Column: 41419_2022_5019_MOESM5_ESM.xlsx-LFC-Unnamed_2
Caption: The analysis of the overlap between the genes associated with autism (102**3**)  Supplementary Table 3
Genes (139): ELAVL3, KCND3, PPFIBP2, STX1B, TMEM171, TMEM229B, DUSP4, RASGRF2, COL3A1, COL19A1, VILL, STARD8, NIPAL4, DAPK1, CAV1, CACNG7, ZMAT4, PI15, SLC1A1, IGSF9B, CA14, INKA2, RBM47, TRIM36, FAM43B, MMRN1, UNC5D, SEMA6D, DTX1, OSBPL5, CCDC39, CHRNB2, CACNG8, VXN, HMGA2, UACA, MYCN, HPSE, EYA4, CYRIA, PCDHGB7, CADM2, GABRE, GPRC5A, NIPAL3, KCNN4, MAMLD1, WIPF3, COL18A1, SYT16, RAB3B, ETS1, PHF21B, TAMALIN, CPS1, CHRM1, NCOR2, COL4A6, PLK2, OCIAD2, ADGRV1, THSD7A, H2AJ, PRR5, TBX2, OLFML2B, NRN1, DSEL, GMPR, MAP6, UNC80, BEGAIN, LCP1, CDC42EP3, PNMA8B, CXCL14, SULT1A1, TOX3, PDE4A, ELAVL2, NRXN2, ZIC4, ADAMTS15, KCNN3, NOS2, WHRN, GAB3, ARHGEF16, BEST3, EGFLAM, CDKN2B, PGAM2, ALPK2, NPR3, CLDN1, CHST6, KANK4, KIF17, NPR1, CARD9, NBL1, PPEF1, PRDM1, NEGR1, TMEM154, FAM181B, TRPM8, DENND6B, SHF, SHROOM4, LHX2, BRINP1, EPHA6, SLC6A12, ETNK2, COL7A1, TSPAN13, FABP6, CRB2, CHRNB1, MAP10, FIBIN, TGFBI, HEY2, CDO1, RANBP3L, ENPP3, MMP16, ZDHHC19, TRABD2A, TENM4, WNT5B, BSN, ARNT2, COL4A3, GRM8, ITPRIPL1, RADIL, DHRS3
